Gene lists read by software from the paper's tables and supplementary files (Rummagene). Names were converted to human gene symbols, whatever the organism studied; row order is not kept.

Genes (50): ADAMTS12, APAF1, AQP5, ARHGDIG, CCL7, CDKN1C, COX6B2, CXCL14, DBP, DDIT4L, E2F1, EI24, ELN, ENPP5, ENTPD4, ESPN, FAH, FAS, FBN1, FJX1, GBP1, GBP4, GCH1, GSTA4, IFIT3, IGSF11, IL33R, INHBB, IRF9, ITGA3, ITGBL1, MEST, MMP10, MMP13, MMP3, MOGAT2, NBL1, NOTCH3, PLAUR, PMP22, RGS16, SEMA7A, SPON2, TAC1, TCFL5, TGFBR2, UCHL1, USP18, WDR45, YBX3
Column: emboj20112s9.xls-Control_vs_miR93-Unnamed_8
Caption: Supplementary Table 4

Paper: PMC3049216
